Gene lists read by software from the paper's tables and supplementary files (Rummagene). Names were converted to human gene symbols, whatever the organism studied; row order is not kept.

Genes (7): ABCA2, ABCB1, ABCC1, ABCC2, ABCC3, MAPK4, SP2
Column: pnas.2416091121.sapp.pdf-12-Unnamed_3

Paper: PMC11588094
